Paper: PMC8886158
Gene lists read by software from the paper's tables and supplementary files (Rummagene). Names were converted to human gene symbols, whatever the organism studied; row order is not kept.

Column: Table3.DOCX-0-Table_S3_Multivariate_cox_regression_analysis_of_CeRNA_network_genes_in_HNSCC_patients_65_years_old
Caption: Click here for additional data file
Genes (14): ENPP4, CADM2, LIN28A, ELAVL2, GFI1, SALL4, NETO2, PLAU, NR3C2, NRIP3, SLC12A5, STC2, TRIM71, PDPN
